Paper: PMC9496026
Gene lists read by software from the paper's tables and supplementary files (Rummagene). Names were converted to human gene symbols, whatever the organism studied; row order is not kept.

Column: biomolecules-12-01230.nxml--Unnamed_0
Caption: 2.5. HSPA1B mRNA showed a significant difference in its expression regarding the insulin resistance (**Table 3**)  Relation between the expression of the 6 mRNAs and the insulin resistance in the T2DM groupMedianZbp1HSPA1BTMEM173DDX58NFKB1CHUK
Genes (5): CHUK HSPA1B NFKB1 RIGI STING1
